Gene lists read by software from the paper's tables and supplementary files (Rummagene). Names were converted to human gene symbols, whatever the organism studied; row order is not kept.

Genes (21): BAAT BARX1 BGLAP BPIFA1 BPIFB3 BPIFB4 CHST13 CLEC2B CYSLTR2 DMRT3 DOCK5 HBB ITLN1 LACRT MIDEAS NR2E1 SEMG2 SOST SPP1 SPX TFAP2B
Column: v1.xml-Table_2-NCBI_Gene_ID_Protein

Paper: PMC13200558
